Gene lists read by software from the paper's tables and supplementary files (Rummagene). Names were converted to human gene symbols, whatever the organism studied; row order is not kept.

Genes (39): ACAP1, ACAP2, ACAP3, APPL1, ARHGAP29, ARHGAP4, ARHGAP45, ASAP2, BAIAP2L1, CIBAR2, FCHSD1, FCHSD2, FNBP1, FNBP1L, GAS7, GMIP, ICA1, ICA1L, MTSS1, PACSIN1, PACSIN2, PACSIN3, PICK1, PSTPIP1, PSTPIP2, SH3BP1, SNX1, SNX18, SNX2, SNX30, SNX32, SNX33, SNX4, SNX5, SNX6, SNX7, SNX8, SNX9, TRIP10
Column: sciadv.ade1660.nxml-Table_1-Protein

Paper: PMC10848735
